Paper: PMC7297508 (part 1 of 2)
Source: Rummagene, which extracts columns of genes from supplementary tables. Genes are given as human symbols even where the study used another organism, and not in the table's order.

Column: NIHMS1543630-supplement-3.xlsx-Supp_Table_2_Related_to_Fig_4-Gene_Symbol
Caption: identify binding partners of FUBP1 that may participate in the regulation of mRNA processing (**Table S2**)
Genes (180): ACACA, ACIN1, ACTA2, ACTG1, ALDOA, ANO6, ANXA2, ATAD3A, ATP5F1A, ATP5F1B, BCLAF1, C11orf98, CA1, CAT, CCT2, CFAP20, CKB, CKMT1A, CORO1C, CPSF6, CPSF7, DBF4B, DDX1, DDX17, DDX39A, DDX3Y, DDX5, DHX15, DHX9, DPYSL2, EEF1A1, EEF1G, EEF2, EFTUD2, EIF4A2, ENO1, ENO3, FASN, FAU, FUS, GAPDH, GJC2, H1-1, H1-2, H2AC12, H2BC3, H3C15, H4C1, HBA1, HBB, HNRNPA1L2, HNRNPC, HNRNPCL2, HNRNPF, HNRNPK, HNRNPU, HSP90AB1, HSP90B1, HSPA1B, HSPA1L, HSPA2, HSPA5, HSPA8, HSPA9, HSPD1, HYPK, ILF3, KRT23, LDHB, LUC7L2, MDH2, MYH10, MYH14, MYH9, MYL12A, MYL6, MYO6, NUCLEOLIN, NUDT21, NUFIP2, PABPC1, PARP1, PEBP1, PGAM5, PHGDH, PIP, PKM, POLDIP3, PPIA, PRPF8, PRSS2, PRSS3, PSMC4, PTBP1, PUF60, RBBP4, RBM17, RBM39, RPL11, RPL17, RPL18, RPL22, RPL23, RPL23A, RPL26L1, RPL27A, RPL29, RPL31, RPL35, RPL37A, RPL4, RPL9, RPLP2, RPS10, RPS11, RPS13, RPS14, RPS15, RPS15A, RPS17, RPS18, RPS19, RPS23, RPS24, RPS25, RPS26, RPS29, RPS3, RPS3A, RPS4X, RPS4Y1, RPS7, RPS8, RPSA, RTCB, RUVBL1, SEC13, SEC16A, SF1, SF3A1, SF3B1, SF3B2, SF3B3, SF3B4, SF3B6, SNRNP200, SNRPA1, SNRPB2, SNRPD2, SNRPE, SOD1, SRRM2, SRSF1, SRSF11, SRSF3, SRSF6, SRSF9, ST13, SUGT1, SYN1, TAF2, TCOF1, THRAP3, TKT, TRA2A, TRA2B, TSR1, TUBA1C, TUBA3C, TUBB, TUBB2B, TUBB4B, TUBD1, UBA52, UCHL1, UTP4, VIM, WTAP, XRCC6, ZNF593

Column: NIHMS1543630-supplement-3.xlsx-Supp_Table_2_Related_to_Fig_4-Gene_Symbol_1
Caption: identify binding partners of FUBP1 that may participate in the regulation of mRNA processing (**Table S2**)
Genes (216): ABCA3, ACTA2, ACTG1, AHNAK, ALDOA, ANXA1, ANXA2, ATAD3A, ATP5F1A, ATP5F1B, ATP5PD, BCLAF1, BLMH, C11orf98, CAAP1, CCT2, CCT4, CCT8, CEP290, CFL1, CHERP, CKB, CKMT1A, CLK3, CLTC, CPSF6, CPSF7, DBF4B, DDX17, DDX28, DDX3Y, DDX47, DDX6, DEK, DES, DHX15, DHX9, DPYSL2, EEF1A1, EEF1G, EFTUD2, EIF2S3B, EIF4A3, ENO1, ENO3, FAU, FLOT1, FLOT2, FUS, GAPDH, GDI2, GGCT, GJC2, GRWD1, H1-0, H1-1, H1-2, H2AC12, H2BC3, H4C1, HBA1, HBB, HNRNPA1L2, HNRNPC, HNRNPCL2, HNRNPH1, HNRNPH2, HNRNPK, HNRNPU, HSPA1B, HSPA1L, HSPA2, HSPA5, HSPA8, HSPA9, HSPB1, HSPD1, HYPK, IMPDH2, INA, KPNA2, KRT13, LBR, LDHA, LDHB, LUC7L2, LUC7L3, MFAP2, MYH10, MYH9, MYL12A, MYL6, MYO6, NONO, NSUN5, NUDT21, PABPC1, PARP1, PCBP2, PEBP1, PGAM5, PHGDH, PIP, PKM, POLDIP3, PPIA, PPP2R2A, PRDX2, PRPF19, PRPF8, PRPH, PRRC2C, PRSS2, PRSS3, PSMC4, PTBP1, PUF60, RBM17, RBM39, RBMX, RIOX2, RPL11, RPL12, RPL14, RPL17, RPL18, RPL22, RPL23, RPL23A, RPL24, RPL26L1, RPL27A, RPL29, RPL31, RPL35, RPL37A, RPL7, RPL9, RPS10, RPS13, RPS14, RPS15, RPS15A, RPS17, RPS18, RPS19, RPS23, RPS24, RPS25, RPS26, RPS29, RPS3, RPS3A, RPS4X, RPS5, RPS6, RPS7, RPS8, RPS9, RRP1, RTCB, RUVBL1, RUVBL2, SEC13, SEC16A, SF1, SF3A1, SF3A3, SF3B1, SF3B2, SF3B3, SF3B4, SMAD9, SNIP1, SNRNP200, SNRPA1, SNRPD2, SNRPD3, SNRPE, SOD1, SRRM2, SRSF1, SRSF10, SRSF11, SRSF12, SRSF3, SRSF6, SRSF7, SRSF9, STXBP1, TADA2B, TAF2, TAF7, TCOF1, THRAP3, TMPO, TPI1, TPM2, TRA2A, TRA2B, TSR1, TUBA1C, TUBB, TUBB2B, TUBB4B, TUBB6, TUBD1, TXN, U2AF2, UBA52, UCHL1, VAPB, VIM, WTAP, ZBTB44, ZNF594

Column: NIHMS1543630-supplement-3.xlsx-Supp_Table_2_Related_to_Fig_4-Gene_Symbol_2
Caption: identify binding partners of FUBP1 that may participate in the regulation of mRNA processing (**Table S2**)
Genes (289): ACIN1, ACTA2, ACTG1, ACTR3, ALDOA, ANXA2, ARF3, ATAD3A, ATP1A1, ATP5F1A, ATP5F1B, ATP6V1A, ATP6V1B2, ATXN2L, BCAS2, BCLAF1, BLMH, BORCS8, BUB3, BUD23, C11orf98, C1orf35, CAD, CAPRIN1, CAPZB, CCNL1, CCT3, CDK11A, CDSN, CENPV, CEP290, CHD3, CHERP, CKB, CKMT1A, CLCNKB, CLTC, CORO1C, CPE, CPSF1, CPSF6, CPSF7, DBF4B, DDX1, DDX17, DDX39A, DDX3X, DDX3Y, DDX41, DDX5, DHX15, DHX9, DIMT1, DNAJA1, DNAJC9, DPYSL2, EEF1A1, EFTUD2, EIF4A2, EIF4A3, ENO1, ENO3, EPB41L5, FAU, FMR1, FRG1, FTSJ3, FUS, FXR1, G3BP1, G3BP2, GAPDH, GJC2, GNL3, GPATCH4, GTF2H4, H1-0, H1-1, H1-10, H1-2, H2AC12, H2BC3, H3C15, H4C1, HBA1, HBB, HNRNPA0, HNRNPA1L2, HNRNPA2B1, HNRNPA3, HNRNPC, HNRNPCL2, HNRNPD, HNRNPF, HNRNPH1, HNRNPH2, HNRNPK, HNRNPM, HNRNPR, HNRNPU, HSP90AA1, HSP90AB1, HSP90B1, HSPA1B, HSPA1L, HSPA2, HSPA5, HSPA8, HSPA9, HSPD1, IGF2BP1, IGF2BP3, ILF3, INA, KEAP1, KHDRBS1, LDHB, LUC7L, LUC7L2, MAGOH, MATR3, METTL17, MFAP1, MRPL22, MUCL1, MYH10, MYH9, MYL12A, MYL6, NACA, NIFK, NKAPD1, NOL12, NUCLEOLIN, NUDT21, NUFIP2, PABPC1, PABPC4, PABPN1, PARP1, PEBP1, PES1, PGAM5, PHB2, PKM, PLA2G12A, POLDIP3, POLG, PPP2R2A, PRDX2, PRMT5, PRPF40A, PRPF8, PRSS2, PRSS3, PUF60, RACK1, RBM17, RBM27, RBM39, RBMX, RNPS1, RPL11, RPL13, RPL14, RPL17, RPL19, RPL22, RPL23, RPL23A, RPL24, RPL26L1, RPL27A, RPL29, RPL31, RPL35, RPL37A, RPL38, RPL4, RPL7, RPL9, RPLP2, RPS10, RPS13, RPS14, RPS15, RPS15A, RPS16, RPS17, RPS18, RPS19, RPS2, RPS23, RPS24, RPS25, RPS26, RPS29, RPS3, RPS3A, RPS4X, RPS4Y1, RPS4Y2, RPS5, RPS6, RPS7, RPS8, RPSA, RTCB, RTRAF, SACK1H, SAP30BP, SCAF4, SEC13, SEC16A, SEC23A, SF1, SF3A1, SF3A2, SF3A3, SF3B1, SF3B2, SF3B3, SF3B4, SF3B6, SFPQ, SLC25A13, SLC25A3, SLC25A6, SLX9, SMU1, SNRNP200, SNRPA1, SNRPB, SNRPB2, SNRPD2, SNRPE, SON, SREK1, SRRM2, SRSF1, SRSF10, SRSF11, SRSF12, SRSF3, SRSF6, SRSF7, SRSF9, STEEP1, SYNCRIP, TADA2B, TAF2, TAF4, TAF6, TBR1, TCOF1, TCP1, THOC2, THRAP3, TOP1, TPM2, TRA2B, TRMT112, TRRAP, TSLIG3A, TSR1, TUBA1C, TUBA3C, TUBB, TUBB2B, TUBB4A, TUBB4B, TUBD1, TUFM, TXN, U2AF2, UBA52, UPF1, UPF3B, VIM, VIRMA, WDR77, WTAP, YBX1, YBX3, YWHAE, YWHAZ, ZBTB2, ZNF207, ZNF593

Column: NIHMS1543630-supplement-3.xlsx-Supp_Table_2_Related_to_Fig_4-Gene_Symbol_3
Caption: identify binding partners of FUBP1 that may participate in the regulation of mRNA processing (**Table S2**)
Genes (668): ABCD1, ACAP1, ACIN1, ACTA2, ACTC1, ACTG1, ADAR, ADCY9, ADH6, ADSL, AGO2, AIFM1, ALDH1B1, ALKBH5, ALYREF, ANXA2, AP1B1, AP2A1, AP2A2, AP2B1, AP2M1, AQR, ARF3, ARPC4, ATAD3A, ATAD3B, ATP5F1A, ATP5F1B, ATP5F1C, ATP5MF, ATXN2, ATXN2L, AXDND1, AZGP1, B4GALNT3, BANF1, BCAS2, BCLAF1, BRCA2, BTBD1, BUB3, BUD31, BYSL, C11orf98, C1QBP, C1orf35, C2CD5, CAD, CAPRIN1, CAPZA1, CAPZB, CASC3, CBLL1, CBX3, CCAR2, CCDC9, CCT2, CCT3, CDC40, CDC5L, CDK11A, CDSN, CELF1, CENPV, CEP135, CEP290, CEP295, CFAP20, CFL1, CHERP, CHTOP, CIRBP, CKB, CKMT1A, CKMT2, CLK2, CLK3, COIL, CORO1C, COX17, CPSF1, CPSF2, CPSF3, CPSF4, CPSF6, CPSF7, CRNKL1, CSDE1, CSNK1A1, CSNK1A1L, CSTF1, CSTF3, CWC15, CWC22, CWC25, CWC27, DAP3, DAZAP1, DBF4B, DCAF7, DDX1, DDX17, DDX20, DDX21, DDX23, DDX39A, DDX39B, DDX3X, DDX3Y, DDX47, DDX5, DDX6, DES, DGCR8, DHX15, DHX16, DHX30, DHX36, DHX38, DHX57, DHX8, DHX9, DIMT1, DKC1, DNAJA1, DNAJA2, DNAJA3, DNAJB6, DNAJC13, DNAJC9, DRG1, EDC4, EEF1A1, EEF1B2, EEF1D, EEF1G, EEF2, EFTUD2, EIF2AK2, EIF2S1, EIF2S3B, EIF3E, EIF3F, EIF3H, EIF3I, EIF3L, EIF4A1, EIF4A2, EIF4A3, EIF4G1, EIF4G3, EIF5A, ELAVL1, ELAVL2, ELAVL4, EMD, ENO1, ENO3, ERH, ETV3L, EWSR1, FAM120A, FAM120C, FAM133B, FARSA, FAU, FBL, FIP1L1, FMR1, FRG1, FUBP1, FUBP3, FUS, FXR1, FXR2, FYTTD1, G3BP1, G3BP2, GAPDH, GAR1, GEMIN4, GNAI3, GNB2, GNL3, GPATCH11, GPATCH4, GPATCH8, GRWD1, H1-0, H1-1, H1-10, H1-2, H2AC12, H2BC3, H2BC9, H4C1, HACD3, HADHB, HELZ, HNRNPA0, HNRNPA1, HNRNPA1L2, HNRNPA2B1, HNRNPA3, HNRNPAB, HNRNPC, HNRNPCL2, HNRNPCL4, HNRNPD, HNRNPDL, HNRNPF, HNRNPH1, HNRNPH2, HNRNPH3, HNRNPK, HNRNPL, HNRNPM, HNRNPR, HNRNPU, HNRNPUL1, HNRNPUL2, HSP90AB1, HSPA1B, HSPA1L, HSPA2, HSPA5, HSPA8, HSPA9, HSPD1, HSPH1, IGF2BP1, IGF2BP2, IGF2BP3, IK, ILF2, ILF3, IMPDH2, INA, IRS4, ISG15, ISY1, ITCH, KEAP1, KHDRBS1, KHSRP, KPNA1, KPNA2, LARP1, LARP1B, LARP4, LARP4B, LBR, LDHA, LDHB, LIN28B, LOC102724594, LRRC47, LRRC59, LSM11, LSM12, LSM14A, LSM14B, LSM2, LSM3, LSM4, LSM6, LSM8, LTV1, LUC7L, LUC7L2, LUC7L3, LYAR, LYZ, MAGOH, MAP3K11, MAT2A, MATR3, MCM5, MCM7, MCRIP1, MDH2, METTL14, MFAP1, MOV10, MRPL39, MRPL4, MRPS22, MRPS23, MRPS27, MRPS28, MRPS9, MSI1, MSI2, MTDH, MTREX, MYH10, MYH14, MYH9, MYL12A, MYL6, MYO1B, MYO1D, MYO6, NAV1, NCBP1, NCBP3, NCOA5, NHP2, NIFK, NKAP, NOL12, NONO, NPM1, NSUN2, NSUN5, NUCLEOLIN, NUDT16L1, NUDT21, NUFIP2, PABPC1, PABPC1L2A, PABPC4, PABPC4L, PABPN1, PAIP1, PAIP2, PARP1, PAXBP1, PCBP1, PCBP2, PCNA, PDHB, PFDN1, PFDN4, PFDN5, PFN1, PGAM5, PHAX, PHGDH, PHRF1, PIP, PLEC, PLRG1, PNN, POLDIP3, POLR1C, POLR2A, POLR2C, POLR2E, POLR2H, POLR3D, POP7, PPA1, PPIA, PPIE, PPIG, PPIH, PPIL1, PPIL4, PPP1CA, PPP1CB, PPP1R12A, PPP2R2A, PPWD1, PQBP1, PRDX1, PRDX2, PRKDC, PRKRA, PRMT1, PRMT5, PRP4K, PRPF19, PRPF31, PRPF38A, PRPF38B, PRPF4, PRPF40A, PRPF6, PRPF8, PRPH, PRRC2A, PRRC2C, PRSS2, PRSS3, PSMA8, PTBP1, PUF60, PUM1, PURA, QKI, R3HDM1, RACK1, RAE1, RALY, RBBP4, RBBP6, RBFOX1, RBM10, RBM12B, RBM14, RBM15, RBM15B, RBM17, RBM22, RBM23, RBM25, RBM27, RBM39, RBM4, RBM5, RBM6, RBM7, RBM8A, RBMS3, RBMX, RBMXL1, RC3H2, RCN2, RNPS1, RPL10, RPL10A, RPL11, RPL12, RPL13, RPL14, RPL15, RPL17, RPL18, RPL18A, RPL19, RPL21, RPL22, RPL23, RPL23A, RPL24, RPL26L1, RPL27, RPL27A, RPL28, RPL29, RPL3, RPL31, RPL32, RPL34, RPL35, RPL35A, RPL37A, RPL38, RPL4, RPL6, RPL7, RPL7A, RPL8, RPL9, RPLP0, RPLP1, RPLP2, RPN1, RPS10, RPS11, RPS12, RPS13, RPS14, RPS15, RPS15A, RPS16, RPS17, RPS18, RPS19, RPS2, RPS20, RPS23, RPS24, RPS25, RPS26, RPS27, RPS28, RPS29, RPS3, RPS3A, RPS4X, RPS4Y1, RPS5, RPS6, RPS7, RPS8, RPS9, RPSA, RSRC1, RTCB, RTRAF, RUVBL1, SACK1H, SAFB, SAFB2, SAP18, SAP30BP, SARS2, SART1, SCAF4, SEC13, SEC16A, SEC23A, SEC23B, SEC24A, SEC24B, SEC24C, SERBP1, SF1, SF3A1, SF3A2, SF3A3, SF3B1, SF3B2, SF3B3, SF3B4, SF3B5, SF3B6, SFPQ, SKP1, SLC25A11, SLC25A13, SLC25A3, SLC25A5, SLC25A6, SLIRP, SLU7, SMN1, SMNDC1, SMU1, SNIP1, SNRNP200, SNRNP35, SNRNP40, SNRNP70, SNRPA, SNRPA1, SNRPB, SNRPB2, SNRPD1, SNRPD2, SNRPD3, SNRPE, SNRPF, SNU13, SNW1, SON, SPEN, SPOP, SREK1, SRPK1, SRRM1, SRRM2, SRRT, SRSF1, SRSF10, SRSF11, SRSF12, SRSF2, SRSF3, SRSF4, SRSF5, SRSF6, SRSF7, SRSF8, SRSF9, SSB, SSBP1, ST13, STAU1, STAU2, STOML2, STRAP, SUGP2, SUMO3, SYNCRIP, TAF2, TARBP2, TARDBP, TBR1, TCP1, TDRD3, TENT2, TFB1M, TFIP11, THOC1, THOC2, THOC3, THOC5, THOC6, THOC7, THRAP3, TIMM23, TMEM33, TMPO, TOP1, TOP3B, TPI1, TPM2, TPM3, TRA2A, TRA2B, TRIM11, TRIM27, TRIO, TRIR, TSHZ2, TSLIG3A, TSLIG3B, TSSC4, TUBA1C, TUBB, TUBB2B, TUBB4B, TUBD1, TUFM, TWNK, TXN, U2AF2, U2SURP, UBA52, UBAP2L, UPF1, UPF2, UPF3B, UQCRC2, USP10, USP39, VDAC2, VIM, VIRMA, WBP11, WDR33, WDR5, WDR6, WDR77, WTAP, XAB2, XRCC5, XRCC6, XRN2, YBX1, YBX3, YLPM1, YTHDC1, YTHDC2, YTHDF1, YTHDF2, YWHAE, YWHAG, YWHAQ, YWHAZ, ZBTB2, ZC3H11A, ZC3H13, ZC3H14, ZC3H18, ZC3H7A, ZC3HAV1, ZCCHC3, ZCCHC8, ZFR, ZNF207, ZNF326, ZNF580, ZNF593, ZNF638

Column: NIHMS1543630-supplement-3.xlsx-Supp_Table_2_Related_to_Fig_4-Gene_Symbol_4
Caption: identify binding partners of FUBP1 that may participate in the regulation of mRNA processing (**Table S2**)
Genes (642): ABCD3, ACIN1, ACTA2, ACTG1, ACTR2, ACTR3, ADAR, ADSL, AGO1, AGO2, AHNAK, AIFM1, AKAP8L, ALDH1B1, ALKBH5, ALYREF, ANLN, ANXA2, AP1B1, AP2A1, AP2A2, AP2B1, AP2S1, AP3D1, AQR, ARF3, ARPC4, ATAD3A, ATAD3B, ATP5F1A, ATP5F1C, ATP5MF, ATXN2, ATXN2L, AZGP1, B4GALNT3, BANF1, BCAS2, BCLAF1, BLMH, BRPF3, BUB3, BUD31, BYSL, C11orf98, C1QBP, C1orf35, CAAP1, CACHD1, CAD, CALM2, CALML3, CAPRIN1, CAPZA1, CAPZB, CASC3, CAT, CBLL1, CCDC171, CCDC9, CCT3, CCT4, CDC40, CDC5L, CDSN, CELF1, CEP135, CEP290, CFAP20, CFL1, CHCHD3, CHERP, CHTOP, CIRBP, CKMT1A, CKMT2, CLASRP, CLK2, CLK3, CNGB1, COIL, CORO1C, COX17, CPSF1, CPSF2, CPSF3, CPSF6, CPSF7, CRNKL1, CSDE1, CSNK1A1, CSNK2A2, CSTF1, CSTF2, CSTF3, CTPS1, CWC15, CWC27, DAZAP1, DBF4B, DDX1, DDX17, DDX20, DDX21, DDX23, DDX39A, DDX39B, DDX3X, DDX3Y, DDX41, DDX47, DDX5, DDX6, DES, DGCR8, DHX15, DHX16, DHX30, DHX36, DHX38, DHX57, DHX8, DHX9, DIMT1, DKC1, DNAJA1, DNAJA2, DNAJA3, DNAJB6, DNAJC13, DNAJC9, EDC4, EEF1A1, EEF1B2, EEF2, EFTUD2, EIF2AK2, EIF2S3B, EIF3A, EIF3B, EIF3H, EIF3L, EIF4A2, EIF4A3, EIF4ENIF1, EIF4G1, EIF4G3, EIF5A, EIF6, ELAVL1, ELAVL2, ELAVL4, EMD, ENO1, ENO3, ERH, ESS2, EWSR1, EXD3, FABP5, FAM120A, FAM120C, FAM133B, FARSA, FAU, FBL, FIP1L1, FLNB, FMR1, FRG1, FUBP1, FUBP3, FUS, FXR1, FXR2, FYTTD1, G3BP1, G3BP2, GAPDH, GAR1, GCM1, GEMIN4, GEMIN5, GGCT, GNAI3, GNL3, GPATCH4, GPATCH8, GRSF1, GRWD1, GTPBP1, H1-0, H1-1, H1-10, H1-2, H2AC12, H2BC3, H3C15, H4C1, HACD3, HADHA, HADHB, HAL, HELZ, HNRNPA0, HNRNPA1, HNRNPA1L2, HNRNPA2B1, HNRNPA3, HNRNPAB, HNRNPC, HNRNPCL2, HNRNPD, HNRNPDL, HNRNPF, HNRNPH1, HNRNPH2, HNRNPH3, HNRNPK, HNRNPL, HNRNPLL, HNRNPM, HNRNPR, HNRNPU, HNRNPUL1, HNRNPUL2, HSP90AA1, HSP90AB1, HSP90B1, HSPA1B, HSPA1L, HSPA2, HSPA4, HSPA5, HSPA8, HSPA9, HSPD1, IGF2BP1, IGF2BP2, IGF2BP3, IK, ILF2, ILF3, IMPDH2, INA, IRS4, ISY1, ITCH, KEAP1, KHDRBS1, KHSRP, KPNA2, KPNA3, LARP1, LARP1B, LARP4, LARP4B, LDHB, LIG3, LOC102724594, LRPPRC, LRRC47, LSM12, LSM14A, LSM14B, LSM2, LSM3, LSM4, LSM6, LSM8, LTV1, LUC7L2, LUC7L3, LYAR, LYZ, MAGOH, MAT2A, MATR3, MCF2L2, MCM3, MCM5, MCM7, METTL14, MFAP1, MOV10, MRPL22, MRPL39, MRPL4, MRPS14, MRPS22, MRPS25, MSI1, MSI2, MYH10, MYH14, MYH9, MYL12A, MYL6, MYO6, NAV1, NCBP1, NCBP3, NCOA5, NHP2, NKAP, NKRF, NKTR, NONO, NOP56, NOP58, NPM1, NSUN2, NSUN5, NUCLEOLIN, NUDT16L1, NUDT21, NUFIP2, NXF1, NXN, OVCH1, PABPC1, PABPC1L2A, PABPC4, PABPC4L, PABPN1, PAIP1, PAIP2, PARP1, PAXBP1, PCBP1, PCBP2, PFDN1, PFDN4, PFDN5, PGAM5, PHAX, PHGDH, PHRF1, PIP, PKM, PKP2, PLEC, PLRG1, PLS3, PLXNB2, PNN, POLDIP3, POLR2C, POLR2E, POLR2H, POLR2I, POLR3A, PPIE, PPIG, PPIL1, PPP1CA, PPP2R2A, PQBP1, PRDX1, PRDX2, PRDX4, PRKDC, PRKRA, PRMT1, PRMT5, PRP4K, PRPF19, PRPF3, PRPF31, PRPF38A, PRPF38B, PRPF4, PRPF40A, PRPF6, PRPF8, PRRC2A, PRRC2B, PRRC2C, PRSS2, PRSS3, PSMA1, PSMA4, PSMA8, PSMB3, PSPC1, PTBP1, PUF60, PUM1, PURA, R3HDM1, RACK1, RAE1, RALY, RBBP6, RBFOX1, RBM10, RBM12B, RBM14, RBM15, RBM17, RBM22, RBM25, RBM27, RBM39, RBM5, RBM6, RBM8A, RBMS3, RBMX, RC3H1, RC3H2, RCN2, RERE, RNPS1, RPA1, RPL10, RPL10A, RPL11, RPL12, RPL13, RPL14, RPL15, RPL17, RPL18, RPL19, RPL22, RPL23, RPL23A, RPL24, RPL26L1, RPL27, RPL27A, RPL29, RPL3, RPL31, RPL35, RPL37A, RPL38, RPL4, RPL6, RPL7, RPL7A, RPL9, RPLP0, RPLP1, RPLP2, RPN1, RPN2, RPS10, RPS13, RPS14, RPS15, RPS15A, RPS16, RPS17, RPS18, RPS19, RPS2, RPS20, RPS23, RPS24, RPS25, RPS26, RPS27, RPS28, RPS29, RPS3, RPS3A, RPS4X, RPS4Y1, RPS5, RPS6, RPS7, RPS8, RPS9, RPSA, RSL1D1, RTCB, RTRAF, RUVBL1, RUVBL2, SACK1H, SAFB, SAFB2, SAP18, SART1, SCAF4, SCAF8, SEC13, SEC16A, SEC23A, SEC23B, SEC24A, SEC24B, SEC24C, SERBP1, SF1, SF3A1, SF3A2, SF3A3, SF3B1, SF3B2, SF3B3, SF3B4, SF3B5, SF3B6, SFPQ, SKP1, SLC25A11, SLC25A13, SLC25A3, SLC25A5, SLC25A6, SLU7, SMG6, SMN1, SMNDC1, SMU1, SNIP1, SNRNP200, SNRNP40, SNRNP70, SNRPA, SNRPA1, SNRPB, SNRPB2, SNRPC, SNRPD1, SNRPD2, SNRPD3, SNRPE, SNRPF, SNW1, SON, SREK1, SRPK1, SRRM1, SRRM2, SRRT, SRSF1, SRSF10, SRSF11, SRSF12, SRSF2, SRSF3, SRSF4, SRSF5, SRSF6, SRSF7, SRSF8, SRSF9, SSB, SSBP1, SSU72L2, STAU1, STAU2, STMND1, STRAP, SUGP2, SYNCRIP, TADA2B, TARBP1, TARDBP, TBR1, TCERG1, TCP1, TFB1M, TFIP11, THOC1, THOC2, THOC3, THOC5, THOC6, THOC7, THRAP3, TIMM23, TMPO, TNRC6A, TOE1, TOP1, TOP3A, TOP3B, TPM2, TPM3, TRA2A, TRA2B, TRIM27, TSLIG3A, TSR1, TUBA1C, TUBB, TUBB2B, TUBB4B, TXN, U2AF2, U2SURP, UBA52, UBAP2, UBAP2L, UPF1, UPF2, UPF3B, USP10, USP39, VCP, VIM, VIRMA, VRK1, WBP11, WDR33, WDR5, WDR77, WTAP, XAB2, XRCC5, XRCC6, XRN2, YBX1, YBX3, YLPM1, YTHDC1, YTHDC2, YTHDF1, YTHDF2, YWHAE, YWHAG, YWHAH, YWHAQ, YWHAZ, ZBTB2, ZC3H11A, ZC3H13, ZC3H14, ZC3H18, ZC3HAV1, ZCCHC3, ZFR, ZNF140, ZNF207, ZNF326, ZNF593, ZNF638
